Paper: PMC13787982
Source: Rummagene, which extracts columns of genes from supplementary tables. Genes are given as human symbols even where the study used another organism, and not in the table's order.

Column: 41589_2026_2322_MOESM3_ESM.xlsx-RNAseq_-_Sig_DEGs-Unnamed_8
Genes (261): ABTB2 ACER1 ACOT7 ACP3 AFAP1L1 AFF3 AGPAT5 AIF1 AK8 ALDH2 ALDH3B1 APOBEC3B ASF1B ASGR2 ASPM AURKB AXIN2 BACH2 BAMBI BARD1 BASP1 BEND6 BEX3 BIRC5 BUB1B CAPG CARMIL1 CBFA2T3 CCDC83 CCNA2 CCNB2 CCR7 CD1C CD1D CD33 CD36 CD5 CD82 CD86 CDC25C CDC45 CDCA2 CDCA3 CDCA5 CDCA7 CDCA7L CDH1 CDHR1 CDK1 CDKL3 CDKN3 CDT1 CENPF CENPM CENPU CEP55 CES1 CITED2 CLEC10A CLEC17A CLEC7A CLIC2 CLSPN CNR2 COL9A2 COTL1 CRTAM CSF2RB CSF3R CST3 CSTA CXCL16 CXCL8 DACH1 DENND5A DHCR7 DHFR DIAPH3 DLGAP5 DPPA4 DTL DUSP1 DUT E2F1 E2F2 ENHO ENPP1 ESCO2 ESD ESPL1 ETFRF1 EZH2 FAM111B FCER1A FHL1 FLNB FOXM1 FPR1 FXYD2 GAB1 GAPT GCSAM GGH GGTA1 GINS2 GNA15 GNAQ GPR183 GUCY1A1 HAPLN3 HELLS HJURP HMGB3 HVCN1 ID1 IER5 IFNGR2 IFTAP IGFBP4 IGSF9 IL1R2 IL1RN IL3 IL6R INF2 INPP4B INSC IRAK3 ITM2C KCNQ1 KIF11 KIF18B KIF23 KIF26B KIF2C KLF4 KNL1 LGMN LILRA4 LILRB4 LMO2 LONRF3 LRMDA LRRC75B LYPD3 LYZ MACC1 MAML3 MARVELD1 MCM10 MGAM2 MKI67 MT-CO3 MT-ND5 MYBL2 NEIL3 NEU1 NOD2 NREP OAS3 P2RY13 P2RY14 PACSIN1 PAWR PBK PCBP3 PCLAF PIMREG PKMYT1 PLA2G4A PLBD1 PLD4 PLK1 PLXNB2 PPEF2 PRAM1 PRDM16 PTK2 PYROXD2 RAB32 RAD51 RASSF8 RCAN3 RECQL4 RMI2 RND1 RNF207 RPS6KA2 RRAGD RTN1 S100A9 SCML1 SCN9A SERPINA1 SERPINE1 SEZ6L SGO1 SH3BGRL2 SH3BP4 SHCBP1 SHROOM1 SKA3 SLC25A4 SLC29A1 SLC44A1 SLC5A2 SLC9A7 SMIM24 SNCA SORT1 SPATS2L SPC24 SPC25 SPI1 SPINK2 SPRY1 SPTSSB SRGAP3 SSBP2 STAC STMN1 SULF2 SUSD3 SVOPL TAF4B TBC1D9 TCF7 TEC TGIF1 TGM2 TIAM1 TIE1 TIMP3 TK1 TMEM38A TNFRSF11A TNFRSF21 TNFSF11 TOP2A TOX2 TPPP3 TPX2 TRIM58 TRIP13 TROAP TSPAN18 TSPYL2 TTK TTLL10 TUBB TYMS UBE2C UGGT2 UHRF1 USP6NL WDR90 WNT1 ZBTB46 ZNF462 ZNF503 ZWINT

Column: 41589_2026_2322_MOESM8_ESM.xlsx-panel_D-marker
Genes (37): ADAM10 ADGRG1 B2M B3GAT1 CCR1 CD2 CD226 CD37 CD47 CD48 CD52 CD53 CD55 CD58 CD59 CD6 CD69 CD7 CD81 CD8A CX3CR1 DPP4 FCGR3B ICAM1 ICAM2 IL7R KLRC1 KLRD1 KLRG1 LAIR1 NCAM1 NCR3 PTPRC SELPLG SLAMF6 SPN VSIR

Column: 41589_2026_2322_MOESM8_ESM.xlsx-panel_E-marker
Genes (46): ADAM10 ADGRG1 B2M B3GAT1 CCR9 CD2 CD226 CD27 CD37 CD38 CD40 CD40LG CD47 CD48 CD52 CD53 CD58 CD59 CD6 CD69 CD7 CD81 CD8A CD9 CX3CR1 DPP4 FCGR3B ICAM1 ICAM2 ICAM3 ITGA5 ITGB2 KLRB1 KLRC1 KLRF1 KLRG1 KLRK1 LAIR1 NCR3 PTPRC SELPLG SLAMF7 SPN TIGIT TNFRSF18 VSIR

Column: 41589_2026_2322_MOESM10_ESM.xlsx-Sheet1-marker_1
Genes (21): ADAM10 B2M CD2 CD38 CD44 CD47 CD48 CD52 CD53 CD55 CD58 CD7 CX3CR1 FCGR3B ICAM3 ITGA5 ITGB1 ITGB2 PTPRC SELPLG SPN

Column: 41589_2026_2322_MOESM10_ESM.xlsx-Sheet1-marker_2
Genes (21): ADAM10 CD37 CD38 CD47 CD48 CD52 CD53 CD55 CD59 CD81 CX3CR1 ICAM1 ICAM2 ICAM3 ITGA5 ITGB1 KLRG1 LAIR1 PTPRC SELPLG SLAMF6
